Paper: PMC10122905
Source: Rummagene, which extracts columns of genes from supplementary tables. Genes are given as human symbols even where the study used another organism, and not in the table's order.

Column: JAH3-12-e028821.nxml--Entrezgene_symbol
Caption: diet beyond the participant characteristics in both trials (range of difference in C statistics, 0.0**3**)  Prediction of the DASH Dietary Pattern Using 19 Proteins That Were Statistically Significant in the DASH and DASH‐Sodium Trials and Replicated in the ARIC Study*Difference in C statisticsPCOLCE||PDRG1INHBA||CTHRC1FOLR2RBP4INHBCKREMEN1S100A14VAT1||EGFRCCL25METLYVE1ASAH2AFM||CD163PGLYRP2GGH0.867
Genes (19): AFM, ASAH2, CCL25, CD163, CTHRC1, EGFR, FOLR2, GGH, INHBA, INHBC, KREMEN1, LYVE1, MET, PCOLCE, PDRG1, PGLYRP2, RBP4, S100A14, VAT1
